Paper: PMC3529768
Gene lists read by software from the paper's tables and supplementary files (Rummagene). Names were converted to human gene symbols, whatever the organism studied; row order is not kept.

Column: v1.xml-Table_1-Gene
Genes (5): CYP2C19, CYP2D6, HLA-B, SLCO1B1, TPMT
